Gene lists read by software from the paper's tables and supplementary files (Rummagene). Names were converted to human gene symbols, whatever the organism studied; row order is not kept.

Genes (11): AIF1 C1QA C1QB CCL5 CD163 CYBB IL10RA IRF8 ITGB2 MRC1 RNASE6
Column: 41598_2022_Article_24289.nxml--Symbol
Caption: We collected **1**  Genes in the main functional module identified by MCODECYBBAIF1MRC1ITGB2C1QACD163CCL5C1QBRNASE6IRF8IL10RA

Paper: PMC9668917
